Paper: PMC12426620
Gene lists read by software from the paper's tables and supplementary files (Rummagene). Names were converted to human gene symbols, whatever the organism studied; row order is not kept.

Column: CDT3-11-186.nxml-Table_1-Gene
Genes (12): ABCA7 ABI3 APP BIN1 CD33 CLU CR1 MS4A4A PLCG2 SORL1 TREM2 UNC5C
